Paper: PMC4205848
Gene lists read by software from the paper's tables and supplementary files (Rummagene). Names were converted to human gene symbols, whatever the organism studied; row order is not kept.

Column: ncomms6073.nxml--TF_name
Caption: validated the results by using Cscan28, a software based on extensive chromatin immunoprecipitation experiments (**Table 1**)  Module B transcription factors predicted to be regulated by GRGABPAE2F1ELK4MIZFSP1TFAP2AELK1HIF1A::ARNTEgr1Arnt::AhrKlf4MycnMyc
Genes (7): E2F1, ELK1, ELK4, GABPA, HINFP, SP1, TFAP2A
